Paper: PMC6599391
Source: Rummagene, which extracts columns of genes from supplementary tables. Genes are given as human symbols even where the study used another organism, and not in the table's order.

Column: 41467_2019_10912_MOESM4_ESM.xlsx-Library_TF_annotation-TF
Caption: The SPECS library is deposited with an Addgene ID: **1**  Source Data
Genes (773): ZBED1, HMX2, HSF4, GCM2, ESRRG, RAD21, GMEB2, GRHL1, ELF4, HMGA2, ATF2, CENPB, GUCY2D, SPIB, RORC, FOXM1, SOAT1, ARID5A, GATA6, ZNF683, JDP2, HSF2, ZFX, HOXD13, FOXF1, SIX2, PAX9, POU6F2, RARB, ZSCAN26, ATF4, MAFG, CREB1, ARHGEF12, MEF2A, CHD2, TRIM63, OVOL1, NR4A3, TLX1, KLF8, AIRE, GATA5, ZHX1, EGR3, HES7, POU4F3, NFATC2, DLX2, SIRT6, TBXT, PAX3, SNAI1, CCNT2, NFATC3, VSX1, PPARA, RAX2, PATZ1, EGR1, THAP12, ETS2, POU4F1, HMX3, NKX2-4, HES2, MEOX1, ZBTB6, ZNF148, HNF1A, NR1H2, HOXC13, ZBTB14, HNF4G, LEF1, GATA2, RORB, CUX1, ELF3, ZNF589, E2F3, ZIC4, HOXC11, DMRT2, SPI1, POU5F1B, TFDP1, CREM, TBX20, SOX15, ESX1, GLIS1, NFE2L2, RETN, TEAD1, HOXC9, E2F7, MAFF, RUNX1, FLI1, HOXB1, GLI1, EVX2, MXI1, SP100, PHOX2A, HMX1, SMAD4, MYOG, PPARD, CEBPA, HOXC12, SOX11, MAF, LBX2, MEF2B, SOX1, NKX6-2, TFAP4, NEUROG2, MESP2, ISL1, DNMT1, GZF1, MSX2, HOXA6, DUX4, MNX1, PLAG1, TGIF2, HIC1, SOX5, RFX2, NFYB, LHX1, SRF, NRL, DMRTC2, TBX1, FOXA3, JUNB, ZFHX3, EN1, UBP1, ESR2, TEAD4, POU2F3, SOX14, PKNOX2, E2F2, NR2C2, PRRX2, EGR4, BACH2, NKX2-3, HOXB7, HOXD9, STAT4, HMGA1, FUBP1, TEAD3, ZNF713, NFYA, ONECUT1, MEOX2, GATA4, ZNF35, REST, HBP1, ARID3B, ELP1, TRIM28, HOXA13, THRB, NRF1, SIX4, HOMEZ, ETV3, DLX1, FOXO3, KLF16, NR1H4, PRDM1, POU6F1, ZNF8, ZNF281, SOX3, ZNF350, TBX2, PRRX1, PTF1A, TAL1, IRF3, POU4F2, GATA3, NR5A1, KLF14, HOXD8, ESRRA, GBX2, ZNF232, HOXB8, OVOL2, NEUROD2, ZIC5, ISX, FOXO1, POU2F1, NFKB2, NR2C1, BCL6B, ELF2, ZNF384, EVX1, ATF7, ETV4, ETV6, TFE3, CPEB1, ASCL2, NFE2L1, HOXB4, NFATC1, FOXP1, PROX1, PHOX2B, TCF21, DDIT3, OLIG1, ISL2, SOX18, TBX5, ZNF784, BHLHE23, MYB, TBX15, EHF, BARX2, GMEB1, PBX1, IRF9, YY1, HLX, RHOXF1, POU1F1, SMAD3, HIVEP1, IRF7, REL, ARNT2, CLK1, SIN3A, PLAGL1, SMAD1, RARA, ZNF423, EP300, IRF2, LHX5, MSX1, HES5, FIGLA, HOXA3, IFT88, ZNF282, PBX3, AFP, RELA, LCOR, SIM2, AHR, NR1D1, ERF, HOXA2, NR2F1, ZBTB7C, RUNX3, ITGB2, SMC3, MAFA, RELB, TBX21, GSC2, MTF1, TCF12, STAT6, KLF6, NFIC, NR2E1, POU3F3, TCF7L1, PTEN, TP73, MAFK, NKX2-5, IRX3, CEBPZ, MYC, HOXD1, PAX4, KLF3, CREB5, HEY1, TET1, FOXD2, ELF1, PPARG, BGLAP, FOXC1, ZNF333, ESR1, HOXD11, SETDB1, BACH1, LAT2, CTCFL, BHLHA15, NR3C1, E2F8, TFEC, RFX4, SHOX, GCM1, ZNF740, HES1, ARID3A, HOXB2, MYPOP, HOXB6, IRX6, OTP, CBFB, TP53, HOXC5, GSX2, DBX1, USF1, CREB3, PKNOX1, ZBTB4, KMT2A, CEBPD, FOXH1, HLTF, ATF5, E4F1, TBX4, MIXL1, MEIS1, ZNF652, HOXA5, HSFY2, HOXC8, ANHX, JUN, SYTL2, DLX4, SIX6, TFCP2, ELF5, FOXO6, MYF6, TOPORS, NFAT5, HOXB5, FOXP2, OSR2, CCDC6, SOX13, ARNT, YY2, VSX2, ZNF219, SOX17, HNF1B, SP4, SOX9, GLIS2, ZEB1, ZNF263, LHX6, DMBX1, POU2F2, FOXA2, INSM1, MSC, MYOD1, PAX1, HOXC6, THAP1, SMARCC2, ONECUT3, VDR, NR4A1, ARHGEF15, ID4, TWIST2, ZNF524, ATF1, EMX1, LBR, TFAP2A, VAX1, GSC, HOXA11, GLI3, BCL11B, HOXD3, TCFL5, KLF7, ELK3, CREB3L2, PAX7, BATF3, HDX, DLX5, STAT2, POU3F2, ZBTB7A, NFIB, KLF4, GFI1, ETV2, SOX2, PBX4, UCN2, FOXK1, GLI2, NANOG, HSF1, ZBTB3, HMBOX1, AR, TCF4, KLF12, TEAD2, ZNF691, ZFHX2, MECP2, FOXJ2, CEBPE, NFKB1, NR2F6, OSR1, ZNF75A, LMX1B, NR5A2, HOXA10, MYBL1, SOHLH2, RBPJ, LIN54, FOXJ3, DUXA, E2F5, IKZF1, IRF4, SREBF2, LMX1A, TBR1, SPDEF, TFCP2L1, FUT1, NPAS2, MNT, RAX, HOXC10, HNF4A, HAND1, CUX2, GLIS3, FOXB1, RXRA, RFX3, SOX4, SREBF1, IRX2, NKX3-2, DMRTA2, TFAP2D, RXRG, ELK4, SIX5, BARHL1, PAX6, FOXA1, MAZ, DMRT1, HEY2, CAD, NEUROD1, MLXIPL, HIF1A, SOX7, ZKSCAN3, LHX2, ETV5, SOX30, NKX6-3, ENO1, BMAL1, SOX12, TEF, ZSCAN10, IRF5, CRP, ZIC3, CEBPG, NOBOX, XBP1, RREB1, NFIA, HOXB13, BDP1, PAX5, PITX3, NOTO, NR0B1, HOXA7, ZNF143, ELK1, NKX2-8, ZSCAN16, EBF1, LHX8, CDC5L, OTX2, NFATC4, POU3F1, TCF7L2, FOXO4, ZBTB49, POU5F1, MGA, RXRB, ZNF628, SCRT1, FOXJ1, ADA2, ARX, NAIF1, SOX21, STAT5A, NKX6-1, NKX2-6, TBX3, MECOM, BSX, BHLHE40, CLOCK, SOX8, SHOX2, IRX5, ETS1, RORA, HMG20B, HLF, SP8, OTX1, SP3, CIC, CBX5, HOXD12, HERPUD1, NR6A1, TFAP2E, CREBZF, ZKSCAN1, IRF1, ZIC1, MZF1, CEBPB, GBX1, PURA, KLF9, MEIS2, STAT1, PITX1, BPTF, ZBTB12, LMO2, SLC7A1, NKX1-1, BCL6, CTCF, SIX3, NFYC, BHLHE41, E2F6, MAFB, ETV1, SPIC, HOXB9, THRA, SEBOX, NDUFB6, OLIG2, IL6, SPZ1, GATA1, FOXQ1, HESX1, ZNF354C, MYBL2, GTF2I, PLAC8, NKX2-2, HOXD10, MEF2D, CRX, FOSL1, TLX2, ALX3, LHX3, CYCS, LHX9, HMGN3, E2F1, VAX2, ERG, HOXD4, CXXC1, ZBTB33, FOSB, BTN1A1, NHLH1, NFIL3, ZNF410, ZIC2, MESP1, MYCN, IKZF2, USF2, SP1, TCF3, SOX10, IRX4, ZBTB16, IRF6, ETV7, NEUROG1, YBX1, HOXC4, HOXA4, ARID5B, SP2, FOXD1, TGIF1, TGIF2LX, KLF15, BRCA1, CREB3L1, HIVEP2, ALX4, NR4A2, BARHL2, FOXI1, MEIS3, ATF3, RUNX2, SRY, KLF5, NR1I3, KLF13, MEF2C, IRF8, MITF, EOMES, RFX1, HOXA1, ZBTB18, TBP, WT1, HOXA9, STAT3, HOXB3, FOXL1, DMRT3, PGR, FOXF2, NR3C2, HINFP, ZBTB7B, NR2E3, EMX2, TP63, ZSCAN4, RFX5, PAX2, NKX2-1, DRGX, SMAD2, MLX, LHX4, SCRT2, DDX3X, E2F4, TWIST1, TBX19, EN2, GSX1, BBX, TFAP2C, SIX1, DPRX, ESRRB, PDX1, PITX2, GABPA, RHOXF2, FOXC2, DBX2, NR1I2, DBP, DMRTA1, ALX1, NR2F2, IKZF3, ZBTB1, ID2, NHLH2, STAT5B, ONECUT2, MBD2, PBX2, NFE2, TFAP2B, GFI1B, DLX6, FOSL2, EGR2, MLXIP, FOXP3, KDM2B, BARX1, TFEB, TCF7, POU3F4, OLIG3, FOS, NFIX, TERF2, HDAC2, DLX3, PAX8, ZNF274, BHLHE22, EPAS1, PROP1, SOX6, NKX1-2, RFX7, MAX, SMARCC1, JUND, FEV, PRDM4, CDX2, FOXG1, VENTX, MYRF, UNCX, ATOH1, FOXN1, RARG, CDX1, HIC2, NKX3-1, FOXD3, ATF6, BATF, KLF1, SNAI2
